Paper: PMC3298534
Gene lists read by software from the paper's tables and supplementary files (Rummagene). Names were converted to human gene symbols, whatever the organism studied; row order is not kept.

Column: 1756-8722-5-2.nxml--Gene
Caption: The expression of anti-apoptotic genes A**1**  Real time PCR primer sequencesA1MCL1BCL2BCLWBCL-XLBIDBIKBIMELBADBAKBAXβ-actinGAPDH
Genes (9): BAK1 GAPDH BCL2L2 MCL1 BAD BIK BAX BID BCL2
